Paper: PMC11265837
Source: Rummagene, which extracts columns of genes from supplementary tables. Genes are given as human symbols even where the study used another organism, and not in the table's order.

Column: ijmm-54-03-05401.nxml-Table_III-Kinases
Genes (10): EGFR, FGFR1, FGFR2, FGFR3, FGFR4, FLT1, FLT4, KIT, PTK2, RET
